Source: Rummagene, which extracts columns of genes from supplementary tables. Genes are given as human symbols even where the study used another organism, and not in the table's order.

Genes (13): MT-ATP6, MT-ATP8, MT-CO1, MT-CO2, MT-CO3, MT-CYB, MT-ND1, MT-ND2, MT-ND3, MT-ND4, MT-ND4L, MT-ND5, MT-ND6
Column: pone.0222284.s002.xlsx-S2_Table-Unnamed_2
Caption: groups combined, 11 of 314 mtSNPs were associated with breast cancer risk at P<0.05 (**S2 Table**)  314 mtSNPs tested in 2,723 breast cancer cases and 3,260 controls in the MEC.(XLSX)  Click here for additional data file

Paper: PMC6774509
